Paper: PMC8512008
Source: Rummagene, which extracts columns of genes from supplementary tables. Genes are given as human symbols even where the study used another organism, and not in the table's order.

Column: molecules-26-05931.nxml--Gene
Genes (6): CCL2, PTGS2, CCL5, NOX4, GAPDH, IL6
